Gene lists read by software from the paper's tables and supplementary files (Rummagene). Names were converted to human gene symbols, whatever the organism studied; row order is not kept.

Genes (10): ATP5PF F10 F11 F12 F2 F3 F5 F7 F8 F9
Column: CIN2022-3082933.nxml--No; CIN2022-3082933.nxml--Function; CIN2022-3082933.nxml--F
Caption: ****  Wilcoxon rank sum test results for 500 dimensionsF1F2F3F4F5F6F7F8F9F10F11F12

Paper: PMC9262499
